Gene lists read by software from the paper's tables and supplementary files (Rummagene). Names were converted to human gene symbols, whatever the organism studied; row order is not kept.

Genes (1866): NF2, ZNF853, TRAPPC2B, IFNA14, CHRNA7, METTL1, APTX, KANK1, EMC4, RAB33A, CMA1, RFX3, RASL10A, MAGEA11, TBC1D25, GRIPAP1, SDHAF4, INSL6, CCL4L2, FTL, ATRX, OR13H1, ZNF395, TSPYL2, SLC38A5, TNFRSF8, LRP10, FOXK1, DR1, LONRF3, SATL1, ETDC, FOXR2, FAM199X, ARL13A, TMEM240, TMLHE, KATNBL1, DCAF12L1, TAFAZZIN, WDR13, P2RY4, USP46, HOXA3, KLK14, SNX12, FHL1, PIGA, PAGE1, PNMA3, GNB1, KLHL21, ARX, STOML2, PCDHA3, XK, PRPS2, PDZD4, TIMP1, ATP6V1F, ARHGAP6, MOB3B, GPM6B, GALT, LIN7B, ZNF304, ARSA, HTR2C, ACAP3, LIPA, FTHL17, MORC4, SETDB2, IL6, L1CAM, RCBTB1, RER1, SELPLG, ZFAND6, TMEM278, HEATR5A, PANK4, ZNF185, HDAC9, RFC5, DMTN, ANKRD22, OR4N5, NUDT10, ELAVL2, SPMIP4, TP53, NAA10, PRR14L, RBM10, TRMT2B, FANCB, BRAT1, ICMT, ZNF222, UCK1, OS9, TYRP1, ITM2B, PQBP1, PLAA, RAB2B, SH2D1A, ATP11C, ZNF223, CNKSR2, KIF4A, RNASE7, RBBP7, SLC25A53, N4BP2L1, IGSF1, ZNF275, PDZD11, HRURF, STS, ARSH, CRACD, KIR3DL3, EGFL6, UBE4B, RADX, PCM1, USP27X, RYR3, MYCN, HMGN5, CHAC1, THNSL1, EDA, HORMAD2, C14orf93, WIPI2, AMOT, ANOS1, SPAG8, COL4A6, NPM2, MRGPRX1, CNTLN, NPAS3, C19orf84, C10orf105, SUV39H1, ZNF880, PDLIM2, ZNF280C, PPP1R14A, PUDP, AGR2, PISD, DMAC1, ABCA4, ZFY, TDRP, MBTPS2, IL25, SLC9A7, OR6K6, LRRC19, CASZ1, C9orf72, BCAS1, SERPINA7, DCAF12L2, AMMECR1, SPACA6, KIF24, ZNF226, XAGE2, COL4A5, ENKUR, CFAP47, GGN, PCK2, ANKRD65, SPIB, KHNYN, TBC1D10A, C14orf132, NGDN, TNFRSF10B, ZNF316, NPHP4, NYX, C8orf58, RNASE13, MTM1, WRAP73, GRAMD1A, PCYT1B, TMEM52, ENOX2, ZBTB5, LOC122319696, C1orf167, ZNF524, ZDHHC21, TAS1R3, IFNA8, DNAJC1, PPP1R15B, ADORA2A, UTY, LIF, TAF7L, NUDT11, NXF3, CCDC22, DOCK11, AQP3, MLNR, SLC10A3, PER3, XAGE5, ERCC6L, EDA2R, NKRF, RGCC, HSD17B10, TMSB4Y, FBXO10, GLDC, OR4L1, CDKN2A, ETNK2, PAK6, TSFM, CDX4, UBA1, GSX1, PIWIL2, TPD52L3, SLC22A17, EXOC1, CXorf38, AGAP2, CXorf49C, SHB, FOCAD, TMSB15A, PHKA1, ICA1, ZNF234, RBBP5, EFNB1, ZNF41, LMF2, RYR1, GSDME, IGFL3, NLRP8, MAGED2, HNRNPH2, CD274, STK26, DIPK2B, FBXO21, LOC127898562, MTMR3, PLXDC2, TRMT10B, ATXN10, EBLN1, ARL11, POLR1E, OR5P2, GSDMD, PPP2R3C, MAGEE1, YDJC, RPP25L, MORN1, VPS13D, BRS3, ELFN1, LTB4R2, TMEM164, POLR3D, MXRA5, RHOXF1, CLDN2, POLR1G, SLC35E3, PRPS1, IFIT5, POLR2B, ZNF224, MAGEB16, DUSP9, UTS2, SLC6A14, RMDN3, AMELX, SLC35A2, GLIS3, HOXA7, XAGE3, KANTR, GDPD2, BCORL1, PSMD10, RBM41, BEND2, ZFP42, GAGE10, RERE, POP4, APEX2, SPATA31G1, TSLIG3B, RPL22, FLNA, OR56B2, SLC24A2, MRPS24, TRPM1, SASH3, NHSL2, CA9, AVPR2, MORF4L2, MAP4K1, DBP, EMD, AACS, NAT14, TNMD, ALKBH2, LDOC1, ZC3H11A, VMA21, PNKP, BMF, ACOT7, STARD13, ZNF17, F8, USP26, CTSG, ZMYM3, GPR82, CCDC157, CD55, MAB21L1, SPAAR, ADAMTSL1, MTHFS, LOC127933115, ZDHHC9, HS6ST2, TMEM106B, CEMIP, GSX2, ARMCX1, PLPP6, PRR18, CYLC1, CD99L2, DENND4C, PGAM2, ZNF841, LIPK, PSAP, FUZ, CLSTN1, IRAK1, IL1RAPL1, CIMAP1B, DEFA4, ZDHHC4, PCDHA8, DORIP1, ZFP92, ASB9, RSPH6A, WAS, SLC25A37, CASTOR1, MLANA, CMC4, FNDC10, SRD5A3, ADAM28, WWC3, AURKAIP1, XBP1, SCO2, ENO1, ZMAT1, IFNK, VOPP1, DNAJC11, DISP3, CTNNBIP1, FRMPD1, NUP62CL, TMEM47, DNAJB5, PPP1R3F, SLC7A3, COMMD3-BMI1, AMER1, POLA1, CTPS2, RGN, ZIK1, OCRL, SDK1, DDX53, AHR, RECK, SEPTIN6, DCX, FGF21, PRPS1L1, TCEAL7, PHGR1, PANX2, ZNF749, PRTFDC1, NPVF, GLA, KCNAB2, THTPA, CACNA1F, TBX22, ACTC1, BEX4, PIR, FMN1, MAP7D3, CXCR3, CD33, FAM3A, AP5Z1, IGFBP7, COXFA4, KLK13, CDKN2C, MAOA, FAM124A, NEUROD6, KRTAP25-1, PIP4K2C, NCLN, SHROOM4, ZNF766, PAICS, CD72, NLRP2B, MAP3K15, PNMA8A, PBDC1, HDX, RAB41, CLTRN, LGI4, UBXN10, HRCT1, SLC45A1, GFRA2, ELF4, ARSD, CHMP4A, RPS11, PTCHD1, OR2T10, PTF1A, KDELR1, DOHH, IGBP1, SH2D3A, MAD2L2, KCNE5, PLP2, NLGN4X, USP11, RNF207, BBC3, FAM133A, DNAJA1, GREM1, PUM3, CDK4, POF1B, KLHL13, NOP9, RTL9, RLN1, CDH23, OR4C6, PROSER1, ALG13, GPR174, CAAP1, EVX1, ACTRT2, CIROZ, NRK, LCE3C, ADGRG4, RP2, LINGO2, ATP4B, KCND1, FNBP1L, MAGEA10, PLGRKT, IRS4, PPP1R3E, DEFB126, NOM1, SRP72, DLL4, EIF2S3, HSPB7, GCHFR, NTNG2, DMD, ZNF616, CNGA2, FSIP1, TUSC1, KLHL34, USP9Y, HCFC1, VSTM1, UBL4A, NALF2, ERRFI1, TRPC5, REST, SEC61G, SRM, TMEM165, SPSB1, RBP7, IFNA16, CLCN4, SPRYD7, GSPT2, PRR15, EIF1AY, TCEAL3, CDKN2B, NFASC, CLEC14A, PARK7, MLLT10, RASL11A, SPINT1, ALOX5AP, MRM2, ZFHX2, CYSLTR2, XIAP, SRPX2, TSEN34, UBE2A, TINF2, EFHC2, TSPAN6, PITRM1, ATP1B2, KISS1, PDPN, TSR2, QKI, ARHGEF6, CETN2, SLC9A6, IRGC, RTL4, BAZ1A, DBNL, GATA1, AGTRAP, ARMCX5-GPRASP2, IL13RA2, MFN2, RRAS, GSTM2, LENG1, KLK2, FANCG, MMP14, DMRTA1, ARSL, TLR7, BMX, ERVMER34-1, TUG1, MYORG, CHIC2, KIF1B, NHLRC3, PLOD1, KIF5A, ZNF70, OGT, SAP18, PDGFRA, DLEU7, TMEM184A, MELK, PASD1, OR4K2, HAUS4, KDM6A, SPINK2, RBMXL3, RS1, PDCD2, ABCB7, PTPRD, AFF2, CLDND2, OSGEP, TAS2R39, AKAP6, UPK3B, AP4S1, INTS6L, SPAG6, DCAF8L2, GABRE, RNF128, OR1N2, USP15, MPC1L, MAGEB18, HECTD1, NDUFB6, DRP2, DEPDC5, NAP1L3, SFTPC, COL12A1, KIR2DL4, CYBB, NMNAT1, CPM, FRMPD4, GPR119, ARMCX3, HAPSTR2, SLC7A2, BGN, OR4P4, SYTL4, IL11RA, WNT7B, THBS1, HAS1, TMEM187, LOC128092247, OFD1, TTYH3, GPR153, STXBP6, MAGEA8, DOK2, PORCN, VCP, STEEP1, SNRPE, TMEM81, ARHGEF40, ADM2, UPK3A, CHMP7, CAPN12, POU3F2, HES5, PCDHA4, MBNL3, SMIM44, CYRIA, HUWE1, ZIC5, PLAC1, LAMP2, MUL1, ELK1, GRHPR, SHROOM2, COL28A1, KDM4C, TZMP1, TLNRD1, ATXN3L, CTXND1, SYN1, RNASE1, MTMR7, IFT74, CMKLR1, KBTBD2, MIB2, NLGN4Y, ZBED6, H2BW1, CLIC2, KLHL9, RIMS1, NBAS, H2AL3, KLK15, GPR33, NFKBIA, SPINT2, KLK5, CHRDL1, CHCHD10, SCFD2, GAL3ST1, HOXA1, ZIC3, UNC13B, DTD2, RRAGA, TBC1D17, ZNF460, PRAG1, SMIM24, TRIL, OR6S1, SLITRK4, CABIN1, ABCD1, CCL21, NDUFA1, LRRN2, IGFL1, SSH1, APOBEC3B, DEFA6, UMAD1, SAT1, TREX2, BTNL3, S100G, PCDHA7, DIAPH2, IFIT1, CLCN6, SYP, TMEM215, MID2, RSPH14, CENPS-CORT, RIBC1, OR4E1, RNASE11, HPRT1, CORT, ARHGEF25, CFHR1, SERTM2, USP42, LRCH2, CD37, UXT, ZC4H2, FGF17, OR4K14, BCOR, SALL2, TMED4, DMRT1, IFIT2, VEGFD, GPRIN2, MID1, CDX2, SOX13, IFNA21, LOC128031833, PNPLA4, SCIN, OR4S2, APEX1, PAPSS2, SYAP1, FREM1, SNX6, DDX1, NUGGC, COX8C, FBXO7, LGALS3, ARHGEF39, TBL1Y, PLCB2, IL33, RPL18, GLOD5, ARR3, YIF1B, RLIM, DISP2, RABGGTA, RTL8B, SPATA6L, MSMP, TMC3, IDS, HMGB3, SH3GL2, ATP6V1B2, ZNF577, MAP7D2, FOXP3, KCNK6, RGP1, FAM9C, NOL9, EQTN, VN1R2, INTS15, GPR50, RAB14, RPLP1, STARD8, SKIDA1, AIFM1, PINK1, PABIR2, OR4K17, FAM120C, DERL3, FHIP2B, USP51, RNASE6, SCML2, MEGF6, RLN2, DMRT3, G2E3, C19orf85, HEPH, PAPOLB, FASTK, BIN3, MAMSTR, TMEM35A, GPRASP2, SH2D4A, RPL39, DPF1, STAG2, CLCN5, LIM2, ANKMY2, GCLM, VLDLR, RCBTB2, TIMM17B, IFNW1, XPO7, KDM5D, TMUB1, PURB, IZUMO1, HES3, BMP15, THSD7A, PIP4P1, TRPC5OS, PRDX4, SPATA31F3, CTU1, HOXA4, HOXA11, CCL27, PCID2, IFNB1, UNCX, FOXA3, BEX3, FAM9B, CCNQ, TRABD, MLLT3, RCL1, SRP54, HOXA2, PRMT1, PHF6, MTUS1, NUCB1, CDC50A, FSCN1, CASK, MAGEC2, TMEM160, RPL36A-HNRNPH2, NOVA1, TOX4, SSR4, PSMA6, TCEAL8, RNF38, ATP7A, NKG7, HOXA13, NOC2L, LFNG, MAGED1, SRPK3, CCDC107, RAB39B, H2BW2, FOXG1, RPS6, KLHDC7B, AKAP14, PPP1R17, CREB3, CIROP, NFIB, BEX5, ARID3C, UQCR10, CER1, MAOB, LANCL3, IGFL4, PKDREJ, FRMD7, AURKC, OR4K13, NCBP2L, CCDC9, LUZP4, ZNF81, MSRB2, YIPF6, P2RY10, YKT6, PCSK1N, RAB9A, MIOS, ARHGAP35, HEATR4, NOA1, RRAGB, PEX10, ZNF284, PSMB5, AP1G2, VCF2, MYL2, PGK1, PPP1R15A, CHD5, OR2S2, ZCCHC12, CDIN1, MTCP1, PIK3C2B, C1GALT1C1, RTL8C, AIMP2, SIGLEC9, PRRG1, SH3KBP1, LZTS1, BCAR3, TBC1D8B, ARMCX2, MGAM, CFAP161, EMC9, ZNF449, TAB3, IKZF1, PCDHA2, XKRX, CALML6, GPER1, CCDC9B, ACTA2, MAGEB4, AGR3, ATP6AP2, TPM2, SLC17A5, CBLN3, PLIN2, PHF11, KCNRG, KCNV2, ZNF615, UGT2B17, OTUD5, PNMA6E, CT83, CUX2, MED12, CLTA, MARCHF9, SOWAHD, GPC3, IFIT3, RNASE9, CH25H, MSL3, FBXO44, HNRNPL, BZW2, LOC128092251, WDR45, GLRA2, LHFPL1, GJD4, TXLNG, DUSP21, IZUMO2, ANGPTL7, MPDZ, TASL, TUBGCP6, FOXO1, MED14, EXOSC8, VIM, ZNF534, KLF13, ALAS2, MAPK11, ARHGEF9, EEF1AKMT3, RPA3, RAP1B, PCDH8, GMPR2, PCDHA6, PPP4R3C, ZNF155, CYSLTR1, DHRS3, CNTFR, NLGN3, FATE1, DOCK8, GPRASP1, SKI, SBF1, PCDHA5, METTL17, GBA2, KIAA1210, ACP4, IGFBPL1, PCDH19, HAUS7, DCAF8L1, CPT1B, QRFP, LIPN, ADM5, PRR32, CUL4B, AWAT2, BARHL2, C8orf48, OR9A2, ZNF235, DPPA5, COMMD3, JADE3, ABHD4, PTEN, FKRP, TEX13B, FNDC3A, SPINK4, SIRPB1, TENM1, GK, SSTR1, ZNF671, TMEM255A, SLITRK2, KLK11, HACD4, OR13J1, SDF4, SMARCA2, PCDHB7, IRF2BP1, C5, GNL3L, MXRA8, RAB9B, BMP1, SOSTDC1, RPGR, RTL8A, MTOR, FGD1, UBE2J2, NKX2-8, MCF2, CARD11, B3GALT6, ETV1, PTK2B, CEACAM18, APOBEC3A, FIP1L1, DRG1, FAAP20, CSGALNACT1, TNFRSF10C, SPMAP2L, BUB1B, TMEM272, MIIP, DNTTIP2, PSIP1, CAB39L, ACYP1, NSDHL, TLR8, GTF3A, HOPX, GDI1, AP2A1, STRN4, AJUBA, NOP10, LCE3B, THOC2, BEX1, NXT2, HDAC6, CXorf58, GPR146, CIMIP2B, NUDT2, BEX2, DNAI1, DLL1, PLP1, CCDC160, BTK, EGFR, AK3, APOOL, GPRASP3, METTL3, PLS3, CRHR2, HDAC8, LPAR4, AJAP1, ATP6AP1, SCG5, WDR44, HTATSF1, VSIG4, ASCC2, CCL3L3, PDK3, PIGO, TXLNB, RASGRP4, APLN, IL1RAPL2, DDI2, MYH4, EN2, PEBP4, C19orf73, DACH2, TCEAL2, PCDHA1, RUSC2, GSN, KDM5C, B4GALT1, ZNF770, G6PD, GNE, MTMR8, MDM4, DTX3, DLG3, CCDC27, RANBP6, CCIN, FXYD5, SPRY2, DDX3X, IFNA6, LGI3, IL13RA1, PAK3, INAFM2, CEP104, POU3F4, CHRM5, KDR, PGD, BAG1, RBMX, FAM177A1, PHF24, SLC16A2, ATP1B4, ZNF528, LAGE3, NEFM, PHF8, MAGEA1, BRCC3, OR11H6, RPUSD2, FUNDC1, SAXO1, ACSL4, HOXA5, TSPAN7, MPC1, CENPI, FXYD7, MDP1, FITM1, RBM23, PRICKLE3, EXOSC3, OR4E2, GLCCI1, SNAPC3, MMEL1, MMGT1, INTS1, MRPL57, RNF223, COL9A1, KRTAP9-6, SPTSSA, AQR, RAP2A, ARHGAP4, PIP4K2A, PSME1, BCL2L2, PFKFB1, PUSL1, AMELY, H6PD, GLIPR2, LPAR6, IFNA2, FGF16, PEG3, AR, ITM2A, IFIT1B, SMAP1, NBDY, GPR34, CEP135, COBL, LPCAT4, ITGB1BP2, ZNF154, ARMC3, GPR158, TTC39B, CDK16, CENPS, SCML1, NFIC, PPP2R1A, SRY, IFNE, PHF14, MAGEB17, SLC2A7, POMT1, EMC7, ING1, ARHGEF16, TNFRSF25, ZRSR2, GSTM1, FICD, SRPX, ZNF490, CIDEB, TEX13A, ENHO, NCDN, PRKD2, REN, LNX1, PIP, PAGE3, NUDT18, SLC25A14, ASCC1, ZDHHC2, OGFRL1, DFFB, EMID1, DYNLT3, SLC39A2, RPS4X, ZBTB33, LTB4R, REPIN1, CAPN6, ACOT1, IQSEC2, FXYD3, LSM5, DNAAF6, STRN3, MCTS1, MAGEC1, SIGLEC14, CXorf65, ARSF, FAM50A, ATP23, RB1, FAH, FBXO2, FGF13, DEFB128, CHST7, IL16, FAF1, TNFRSF1B, TRO, PEX14, TMEM201, SMIM1, CBLL2, MID1IP1, KLHL15, ANKRD63, MRPL20, MESD, MTAP, FOSB, GAB3, SPRED1, GPC4, FOXO4, SLC12A6, CERK, HINT2, MALRD1, VWDE, DGAT2L6, RBMX2, STAMBPL1, NPR2, EID1, JAK2, PLEKHG5, DEFB129, BRWD3, LRRC47, RIC1, NAT2, SLC18A1, KLLN, GPKOW, SCAF1, CCL19, ZMYM5, MSN, JPH4, SPMIP6, ZNF230, AVIL, PHKA2, MMP11, PATZ1, ZIC2, ZNF45, KLK9, TAFA5, TBP, PIK3CD, IL2RG, NEBL, CHPF2, SCARA5, UBAP2, OR52N5, VN1R1, VWA5B1, DMRT2, PNP, MSR1, NEDD8-MDP1, DHRS1, ERAS, MAGEB1, CCDC117, MEDAG, HSPH1, KLK1, KPNA3, CYP27B1, GNG5B, DAD1, OTUD6A, SMS, RAI2, TCEAL1, GNAZ, EBPL, BRD10, KLHL4, ZNF416, SH3BGRL, FAM219A, ZNF677, CSNK1A1L, GRIA3, TPRG1L, THAP3, LURAP1L, FBXO16, IRF9, LOC730098, SMARCA1, FGF20, ARMCX4, ACTRT1, GAS2L1, LACC1, NYNRIN, SARNP, DGKB, ISCU, TFDP3, ZNF211, ACTB, RPS6KA6, FAM240B, MOAP1, PLEKHG3, SCN1B, F9, MAFK, GUCY2F, CELF5, IZUMO3, HR, ZCCHC13, HPN, NKX2-1, CCDC171, FMR1, VGLL1, ZNF233, ZNF792, ZBTB48, UPF3B, MOSPD1, EXOC1L, ATAD1, FZD3, SIT1, CARMIL3, ERMP1, SLC25A51, GRPR, FPR3, RNF212B, GPR173, UHRF2, TRIB2, ARHGAP36, TOMM5, PLXNA3, CFP, CPTP, VSIG1, COCH, ATG4A, SLC25A5, CA6, AVEN, PABPC5, RNASE12, HES2, PSG4, RBM17, VPS37A, MEOX2, TNFRSF10D, RNF113A, GABRQ, CALML5, RTL3, NAP1L2, PABIR3, RPS4Y1, UNG, AGMO, LZIC, IRF3, ST20-MTHFS, NHS, SDR39U1, FAAH2, NFX1, SNX13, TSC22D3, SPIN4, MEIS2, HLA-C, RNF31, LRRC75B, ATOSB, ZNF711, HES4, ARAF, TYMP, FERD3L, SLC7A7, OR4C11, LIPJ, GPR101, CNOT7, BMI1, PADI4, PAX5, SPACA4, PSMG3, NUP107, PAGE4, MAGEB10, MBIP, DRAXIN, DDX43, EMP3, DNASE1L1, TFE3, CBX3, CDKL5, ALDH1B1, C19orf81, NEXMIF, STARD5, MIDEAS, NKX3-1, GNRH2, CFAP107, PGRMC1, EIF4ENIF1, C14orf119, GOLT1A, CHMP5, C1QTNF12, CCDC120, PSMD8, NR0B1, ATP2B3, TESK1, ACE2, GDF11, USP30, NPPB, ZNF776, DCAF12, KCTD4, FBXL18, MTFP1, SLC16A12, FAN1, UBQLN2, SH2D5, TMEM119, KIT, UBE2R2, MTMR10, MECP2, AKAP4, CFL2, LOC128071545, TAF9B, RPS4Y2, NFATC4, USP9X, ZNF182, KCTD12, PRXL2B, UBIAD1, PHEX, ZNF473, CPNE6, ZNF551, PRRG3, TNFRSF9, ZNF219, TRIM13, SYTL5, OR1N1, SORBS3, RIPPLY1, DAO, GRB10, KIAA1217, PLXNB3, RBMS2, TSLIG3C, DDX3Y, PSMB1, ZNF772, CHST3, PIN4, ZSCAN4, FXYD1, PTH2, REEP4, MAPK1IP1L, C10orf67, ZFX, IDH3G, ADGRG2, TOPORS, CABP7, CA5B, AKT1S1, SMARCB1, RHOBTB2, TCEAL4, GARIN5A, TMEM253, STC1, ACO1, SOX3, REM2, ASB12, TBL1X, FAS, MAGEB5, BNC2, CHST14, RAP2C, CDC37L1, GJD2, TPT1, ARNT2, PRMT5, RNLS, EDDM3A, DVL1, SMPX, DDOST, CHM, CLDN34, ARMCX5, RFXAP, ZNF718, PNMA5, CALM3, VPS18, ZNF157, ZC3H4, VWA1, TEX13D, IFNA13, ASB11, PRORP, MIF, OPHN1, ZNF326, PJA1, CLPS, PCCB, CTDSP2, TKTL1, PIM3, LIPM, ZNF649, TMEM8B, MDM2, EGR3, NDUFB11, OSBPL3, RTL5, DEFB127, ARL9, TRIM35, ZNF134, CAMTA1, MAMLD1, TGM1, MTMR1, PRAF2, VSTM2A, BCAT2, TSPAN13, C19orf33, CDPF1, EBP, INSL4, OSM, PDHA1, PNOC, VPREB3, PLEKHA6, B4GALNT1, OR6V1, NEFL, NXPH1, RASL11B, C15orf62, RIGI, PIMREG, SIGLEC5, LTK, INSM2, XPNPEP2, MAGT1, REPS2, PPP3CC, PIM2, AWAT1, FTSJ1, CMTM5, MASP2, FABP7, COX7B, FRMPD3, LRRC72, RPS6KA3, PDSS1, ASPDH, OTC, SOHLH2, C22orf15, VSIR, BUB1B-PAK6, OR4K5, CEBPE, VSIG10L, SART3, ACER2, PPP1R2C, TMEM31, GPR143, LRATD1, TNFRSF18, ZCCHC7, GYG2, BCLAF3, GABRD, NTN5, FAM135A, TP73, PLEKHF1, PRKCZ, SPOCK2, CAMK2N1, RBM3, TSPAN31, CNTN2, SPANXN4, CGAS, APOO, PNCK, HOXA6, PAX9, B3GAT2, MMD2, ZNF350, ARHGAP21, PDCL2, AGTR2, ACOT9, DGKK, SLC1A1, PHYHIP, SMC1A, ZAN, PHF13, PRDM16, CCDC85C, OTUD1, SMIM10, PRKD1, SPRED3, RPA4, TPPP2, CITED1, FAM221B, ABHD17C, OXA1L, DCTN3, KIAA0930, MPHOSPH8, WNK3, ZMAT5, NOL6, INTS10, KHDC3L, ESX1, RIPK3, EAPP, FMR1NB, MAGEE2, KLF8, DPH6, ZNF613, LAS1L, CD40LG, DAB2IP, OSBP2, CT47C1, MTHFR, HCCS, PDCD1LG2, MOSPD2, NUTM1, OR4K1, UBAP1, LCE1D, EZHIP, PPEF1, TLN1, ELP3, SLC25A43, CLOCK, CDADC1, NEDD8, SLC2A11, MALSU1, TNFRSF14, MAGEC3, MPP1, DCAF10, ZCCHC18, SLC7A8, ZFYVE19, NDP, TNFRSF4, ACTN4, EDDM3B, GABRA3, MRPL52, LIPF, CSTF2, PLCH2, PGBD4, GEMIN8, TEK, SLC39A14
Column: 41586_2026_10843_MOESM17_ESM.xlsx-EDFig6g-_CDK6dep_CN_corr_glial-Unnamed_0

Genes (562): APLNR, TEPSIN, KDM6A, DRC4, PABPN1, EPB41L1, CLUL1, GEMIN4, RNF213, RNF217, BCL11B, JAKMIP3, CDH11, INPP4B, TEX55, DCLK1, CEP350, DCC, WNK3, PRELP, HSPA4L, IRF6, GRIK1, TP53BP2, PHF20L1, EP400, ZNRF3, BRSK1, CNTN6, CUL4A, CHD2, ZNF814, CEP63, SORL1, HADHA, ZNF628, CELSR1, IDH1, TMEM245, GOLGA3, TLX1, CHTF8, DYNC2H1, KMT2D, ZNF554, COL15A1, EPHA2, HMGCR, MUC16, SLC4A2, PEAK1, SMC3, EOMES, BPTF, TMEM132C, FSD2, TDRD15, TNFRSF4, SCARF2, ZC3H15, ZNF607, FIGNL2, SPTBN5, PRKCI, LOXHD1, LINS1, PHLPP2, AGRN, CKLF, TRMT9B, WDTC1, RPE65, PDS5B, ARHGAP35, PTPN13, CIB1, FNDC1, PLAGL1, FLT4, ANK2, TFE3, KIAA1549, UBC, COL14A1, TANK, KIF26B, ARHGEF15, PRDM1, STAMBPL1, BCL9, BARD1, DST, PTEN, SPOP, TEX13C, PLCB1, ZNF800, SETD1B, EMSY, TP53, HDAC9, NOTCH1, GANC, SPATA31E1, PCSK5, BCOR, PRR22, GALC, PTPRQ, SH3BP4, CAPN12, DUOX2, DNAH6, JAKMIP1, NAV1, OTOG, ASXL2, WDR46, DPP4, KALRN, REXO1, RTL1, HS2ST1, JAK3, IRF2, PLGRKT, EP300, SRCAP, SYBU, IRAK1, SPEN, ACVR2A, TPR, SHQ1, KLHDC7B, CDK15, SPATA16, CDH1, ZFP36L2, MN1, ARID4B, RPGR, MLH3, SPTAN1, SETBP1, NAT16, NKX2-1, TRIM50, DROSHA, LRP1B, AFDN, NEB, ACTG1, OR4Q3, CTNNA1, NOTCH4, PRMT8, TCF7L2, ABCC2, OR51E2, BRAF, FAT4, MECOM, DYTN, MUC19, PSME3, ALMS1, FER1L5, IKZF5, HSP90B1, MPDZ, FGFR3, NES, REV3L, SH3YL1, RPL7, DDX27, INO80D, TGFBRAP1, SYNE1, FN3KRP, NF1, DNAH1, PLEKHH3, COL9A3, GBP3, HLA-A, MLLT3, TET2, OTX2, TSC2, TMEM100, FSIP2, SHMT1, PZP, MTCL2, FAAP100, MRM2, SLC25A18, FAT1, IRS4, RYR1, NSD1, PKP3, UNC80, RAB3GAP2, PLXNA4, PROS1, OBSCN, SLC4A3, SMC1A, CCL21, ZEB2, SPANXN4, PIK3C2B, ROBO2, ZNF106, HOOK2, ROS1, AKAP7, ZMPSTE24, PARPBP, SGK3, PITRM1, ARID1A, ERBB2, NFE2, GRM6, SMARCA1, CSMD2, RUNX2, ASH1L, DNAH14, RASA1, OLFM3, ANKRD65, SHC1, NFKBIL1, USP4, IL5RA, GGCX, CDKAL1, HYKK, ITSN1, DMXL1, CCDC8, PEG10, OR5B17, EHF, DQX1, ARHGEF26, SYTL2, WNT1, CDR2, SRPX2, PLD3, PRDM7, CHD7, OSBPL3, OR8B3, MPHOSPH9, IRS2, CCDC141, SIX3, CHD5, AOC3, PTPRO, LATS2, PIK3CG, DOCK3, C1orf87, GPC2, NBEAL2, MON1A, LRBA, CNTRL, MAPT, SIGLEC12, VWDE, SEMA5A, CCM2L, SLITRK6, RB1, NOTCH2, OSBPL1A, FOXC1, FERMT3, ITGA7, PTPRT, DUSP4, DHX36, MAP1A, MAP2K4, USH2A, SLC12A2, PPP1R3A, FBXW7, MAGED1, ITGA10, MTCL1, PARP4, SAFB2, BTK, MSL1, CCDC80, ANO3, KRT6A, CAPN8, IRS1, GATA3, CFHR5, SETD2, ZNF878, LRRC41, KRTAP10-5, MAP3K20, PREX2, TTC28, APC, ARHGEF9, SIDT1, CSMD1, LAMA2, ARID1B, LRTM3, ABCA1, ANKRD24, PIK3R1, INTU, OVCH1, AP5M1, MBD6, MVK, ATRNL1, RP1, AMER1, FIRRM, OCA2, TGFBR2, ADGRG4, CTSH, GNB1, DNAH5, CNOT4, SASH1, CDK12, ALK, CIMIP6, ARHGAP24, DOP1B, NIPBL, ALG10B, SACS, IGFN1, SIGLEC1, DENND1C, BCR, EFCAB5, MYC, HERC1, AGXT, BIRC6, PTPRD, KLF4, CIC, ATR, ZFHX3, KMT2A, EID1, TICRR, ELAC1, KMT2B, NCOA7, TMPRSS2, DDX5, PCDH15, P4HTM, FAM133A, ADGRG6, LAMC3, NIN, MYO5A, AKR1C8, APOB, FLNB, ETV4, SMARCA4, SOX17, CTNNB1, CYLD, PCNX1, EYS, BCORL1, ARHGAP33, ITGAV, HDAC1, PPP1R37, MAPRE3, OSBPL6, CFAP299, CBL, TSNARE1, NCOR1, GPS2, PPP2R2A, PPP1R2B, FMN2, HLA-B, ALG2, SYNJ2, PLIN4, FUT1, ITPKB, INPPL1, AFF3, ATM, SLITRK1, PLEC, TAL1, SGCB, CPLANE1, NRXN1, ZNF541, PLCXD3, OGDH, TSHZ1, CCDC73, GPATCH8, FBRS, NACA, HLX, ETV5, TMPRSS9, UBL7, CYP27A1, MIDEAS, ERF, POT1, PROX1, CDKN2A, TBC1D16, SYNE2, ZNF598, SPEG, KCNA4, RALBP1, MGA, RPL22, NCOA6, LARS1, BORA, ARID2, NKTR, POLE, TRAF5, BEND4, MITF, RAD50, ATP1A1, PNISR, MYH14, CUX1, AQP7, WT1, ZNF469, SOS1, RFX6, JAK2, SMAD4, HAND2, GLI1, TRDN, LZTS3, GAB2, TYRO3, CSMD3, NOTCH3, DMD, DNAH11, MUC6, SPRED1, PRKACA, TET3, SPATA22, MAGEL2, ABTB1, KIF13B, PXDN, JAK1, RERE, HACL1, TTN, NRG3, KIF26A, NUP98, TMEM94, CD36, RAB40A, NEMF, NOVA1, NRG1, TMEM185B, SOX9, PKIB, ZNF804A, SMG1, SPATA31G1, SNX25, SLC30A1, WDR17, RNF43, CLASP2, BACH2, SSUH2, TRIM31, ZNF420, RBM10, SETDB1, DOK7, OVCH2, ITGB4, USP1, GP5, C5, TP53BP1, ATXN2L, PDZD2, KMT2C, DGKQ, SLK, PNPLA6, COL12A1, ANK3, ABI3BP, PIK3CA, ZMYND15, ABCA13, ZNF385D, NPNT, CREBBP, PLEKHM3, GTF2F1, PPP4R3A, OR4C12, TTC3, EPHA7, DCDC1, PTPRS, ZNF292, KRAS, RPS6KA4, PTCH1, DHX16, PYHIN1, ACVR1, FBN2, MSH6, DCAF11, KIT, XIAP, ZNF283, DNHD1
Column: 41586_2026_10843_MOESM18_ESM.xlsx-EDFig7k-_Wnt_dep-recurr_mut-MutGene

Genes (444): SIAH2, LEO1, PYGO2, FGFR2, LRRFIP2, ZEB2, BAMBI, WNK2, OTUD5, CELSR3, TAX1BP3, TMEM9, VANGL2, TSKU, INVS, SNX3, SKIC8, IGFBP6, GRB10, BICC1, CSNK1D, G3BP1, SMAD4, WNT9B, CTNND1, PPM1N, GPC5, EDNRB, CDH3, TLE3, SFRP1, ATP6V0C, WWTR1, FZD5, TGFB1I1, SIAH1, DAB2IP, LIMD1, NLK, ZNF703, ILK, TBX18, CD24, SNAI1, FOXL1, RARG, LRP6, CSNK2A1, JRK, FAM53B, MACF1, CYLD, RTF1, BRD7, RNF213, MESD, PKD2, MKS1, RECK, HHEX, KLF4, CPZ, MAD2L2, VAX2, FRAT1, FRZB, PRKAA2, CELSR1, APC, LRRK1, FGF10, WNT5A, RHOA, MAGI2, PRKAA1, NKD1, RSPO4, BCL7B, ZBED3, SOSTDC1, GSK3B, RNF43, FZD1, PPM1A, EGR1, WNT2, ARL6, LMBR1L, CTNND2, EXT1, PRDM15, RAC1, GREM1, KLHL12, CTHRC1, DDB1, SULF1, MED12, FERMT2, GSKIP, SOX10, FZD6, RNF14, COL6A1, STK4, WNT7A, NXN, HESX1, ITGA3, EGF, SOX17, NOTUM, PTEN, GPC4, SMAD3, STK11, GLI3, DVL3, LGR4, CTDNEP1, LZTS2, CTNNBIP1, TMEM67, DAB2, FBXW4, LBX2, DLX5, CCAR2, PKD1, TBL1XR1, CTR9, JUP, RPS12, TNIK, WNT6, DACT1, NID1, CCN4, NDP, CCNYL1, IGFBP4, RSPO3, HECW1, HBP1, PSEN1, UBE2B, PLPP3, FZD2, RBMS3, TGFB1, LATS1, WNT3, DKK2, HNF1B, WNT8B, PIAS4, PRKN, SDC1, SOX13, TLE4, TNFAIP3, WNT9A, YAP1, DKKL1, CELSR2, USP8, ROR2, TCF7L1, HIC1, SENP2, PIN1, GATA3, ASPM, TMEM132A, TMEM196, TLE5, SOX4, DAAM2, ISL1, FZD8, NR4A2, OTULIN, AMER1, APP, PTK7, FUZ, FRMD8, IFT20, GRK6, STK3, RYK, DRD2, DAPK3, CER1, PTPRU, JADE1, GPRC5B, CAV1, FOLR1, FZD3, SPIN1, RACK1, GID8, UBR5, WNT8A, NFKB1, KPNA1, TCF7L2, KLF15, FZD7, GPC3, TNN, WNT10B, ZRANB1, PLEKHA4, TLR2, DKK1, EDNRA, USP47, PRICKLE1, DVL2, CSNK1A1, APC2, EDA, RNF138, ARHGEF19, ZNRF3, TPBGL, GSC, CCNY, VCP, FOXD1, NDRG2, WNT5B, APCDD1, PBXIP1, DIXDC1, NHERF1, NOG, DDX3X, LDB1, ETV2, BCL9, SOX9, PORCN, GNAQ, WWOX, WNT16, GLI1, RSPO1, RNF146, TMEM170B, VGLL4, WNT4, SOX2, NOTCH1, MDFI, WNK1, STRN, ATP6V1C2, AMER2, CBY1, LRRK2, CTNNB1, PPM1B, NFATC4, SMURF1, NLE1, CDC42, PTPRO, TLE1, BMAL1, FERMT1, LGR5, TCF7, AMOTL2, FRAT2, MYOC, WLS, FBXW11, KREMEN2, DDIT3, DLX3, RSPO2, CITED1, USP34, MDFIC, SDHAF2, FOXO1, CALCOCO1, EDN1, CSNK1G2, TLE7, CSNK2B, LGR6, TNKS2, MESP1, VANGL1, VPS35, LEF1, KREMEN1, CDH2, WNT3A, NRARP, SHISA6, CDC73, WNT2B, CSNK1A1L, PRICKLE2, BCL9L, CCDC88C, EGFR, DEPDC1B, UBAC2, VPS4B, LYPD6, LATS2, CELA1, SPEF1, MBD2, HMGXB4, MARK2, TRPM4, COL1A1, BARX1, TMEM131L, FGF2, XIAP, TSC2, ROR1, SNAI2, TMEM88, DISC1, DRAXIN, MITF, BMP2, AXIN2, CCNE1, GSK3A, GRHL3, ABL1, TRABD2A, LRP5, SCYL2, AMER3, RAC3, WNT10A, TNKS, APCDD1L, SHISA2, IFT80, SOST, SALL1, NPHP4, LRP1, LRP4, WIF1, RNF220, SHH, DVL1, CXXC4, SPIN4, SFRP4, EMD, NKD2, TMEM64, MCC, CRBN, WNT11, MAPK14, DKK3, PLCG2, FZD10, RBPJ, SMARCA4, MARK1, GRK5, SEMA5A, RUVBL1, RAB5A, RUVBL2, ADNP, CSNK1G1, TBL1X, TIAM1, ANKRD6, SULF2, HDAC1, AMOTL1, SFRP5, ADGRA2, CDK14, TTC21B, C12orf43, ALPK2, BTRC, IGFBP2, APOE, PFDN5, SOX30, FGF9, SKI, FOXO3, TPBG, IGFBP1, TLE6, CCND1, TMEM198, CUL3, CSNK2A2, SFRP2, AMFR, KANK1, SRC, RBX1, FZD9, CSNK1G3, WNT7B, AXIN1, PAF1, SMURF2, SCEL, DACT3, PYGO1, PPP1CA, FZD4, TMEM237, CHD8, WNT1, NPHP3, MDK, CPE, DCDC2, ATP6AP2, ZBTB33, TERT, SOX7, SHISA3, MLLT3, DAAM1, TRABD2B, TLE2, DKK4, CAPRIN2
Column: 41586_2026_10843_MOESM19_ESM.xlsx-EDFig8c-_Wnt-dep_TR_vs_NG-GeneID

Genes (42): E2F1, RNF43, SMAD2, YAP1, HES4, LATS1, FBXW7, CDKN1B, CDK4, PTEN, NF2, PIK3CB, TCF7, TP53, CCN3, NFE2L2, CCNE1, KDM5A, MET, NCOR1, AKT2, CTNNB1, ATM, NRAS, KEAP1, CDK6, MAPK1, RASA1, RAF1, EGFR, CCND2, AKT1, RICTOR, PDGFRA, TSC1, TCF7L2, SFRP1, MYC, DKK4, BRAF, MDM2, CNTN6
Column: 41586_2026_10843_MOESM19_ESM.xlsx-EDFig8d-_mONCTSG_gene-GeneID

Genes (998): SLC36A3, GDF2, ZNRF4, P2RX4, KIR3DL3, CRCP, RACGAP1, IFNA21, OR51D1, CLEC3A, CYP26C1, OR7D4, CHRNB3, PDCL2, FIP1L1, SOS1, CRKL, NCKAP1, TEX55, PXN, TPRX1, KRTAP4-4, PLA2G4E, GPR26, TUBA1B, INSL6, DMP1, FERMT2, CNPY1, CDH1, TAS2R9, CDH3, PRAMEF4, PRDM7, KRT85, CLDN17, OR11A1, OR5V1, INS, LHX3, ANKRD30A, TMIGD1, NKAIN1, SLC39A12, TAS2R39, UBA3, GPR151, CDC37, ITGA11, CEP290, MUC7, POTEG, RNPS1, ALPI, NKX2-2, IL9, TXN, ADAM30, PNPLA5, ABCG8, GPX4, TRHR, OR10R2, GPR78, PRKCA, GALR1, OR4K17, BIRC5, OR2AT4, OR2H1, TFAP2D, FGF9, NPVF, PPP1CA, BARHL1, BCAR1, WDR43, MAP2K5, OR4D10, XAB2, TMPRSS15, COX6C, MYH9, TMPRSS12, GLE1, PRB4, DDI1, OR12D3, RPL23A, PRSS58, PRDM9, TEDDM1, IL36A, IFNA17, KHDC3L, TBC1D22A, OR1D2, MRGPRX1, DOCK2, KRTAP13-4, DARS1, FMNL2, KRT9, OR51B6, MMD2, SLC17A2, IL3, BPIFB3, CTNND1, CYP4A22, POM121L12, STATH, CFL1, UPF1, MMP27, ART1, OR8B8, TSGA13, MS4A13, LIPM, SPTLC2, TRPM7, ARHGAP11A, EPB41L2, OR51V1, ITGA8, OR4D1, ITGA5, OR8U1, JUP, RNASE12, RAX, ZSWIM2, MRPL27, PIKFYVE, KRTAP10-2, MYF5, PLD1, TAS2R41, PPP2CA, ARGFX, IFNA7, VAV3, SLC22A8, CST5, KRTAP10-5, CDC42, KRTAP10-9, KCNB2, OR56A4, HTR5A, LHX5, MRGPRD, NIPBL, IGF1R, EIF3A, KRT26, KLK12, KRT25, CD200R1L, TPBG, BAP1, GMFB, KARS1, PFN2, C8B, MYO9B, PATJ, GJA8, TRIM67, TRIM48, CBLIF, TYR, OR8G5, IL17F, MBD3L1, PRLHR, OR1L6, TAS2R60, PIK3CA, PNLIPRP1, KRTAP19-3, TMPRSS11B, ALDOA, TRPV5, ZIM3, SLC17A6, ZNF622, RPN1, CTTN, GABRA1, GFRA4, ITSN1, DDX24, EXOC4, DSG2, TAAR6, ANKRD28, NANOGNB, LRRC10, OR2D2, OTP, SYMPK, MC3R, OR4D11, WFDC10A, DKC1, TAS2R7, CATSPER4, PIK3CB, OR52W1, DCANP1, HCRTR2, PDYN, LIN28A, DMRTB1, ASZ1, ASIC5, FEZF2, TRIM43, IL13, TRPM1, OR4D9, LCN9, GHRH, MC2R, HOXD12, GALNTL5, ABT1, MAT2A, SMG6, OR2T5, ACTL9, OR1A1, OR10H1, NR2E1, ITGB8, TCF7L2, GH2, SLC22A12, DEFB123, GPX6, MYBPC3, DOCK7, ARPC3, ADAD1, EZR, TRIM60, OR13C3, MRPL11, IFNA5, CYLC2, MYH14, OPALIN, IQGAP1, OR10A4, GOT1L1, LRIT1, FNDC7, RBPJL, RFX6, C16orf78, SON, GHSR, CDH2, CCDC83, TRPC7, LBX1, CYP7A1, OR2T12, CYFIP1, MSN, IQCF1, DIAPH3, OR3A1, SORBS1, UBE2M, CST11, SART3, EGFR, RAF1, POU4F2, APC, RNF8, SHC1, LGALS13, UBR4, KCNG4, OTOP1, MRGPRX2, KRTAP10-11, OR14A16, SOX1, CDK1, RNASE13, RBM42, FOXB2, TACC3, KRT33A, PTPN11, IL36B, MSGN1, OR2G2, ITGB7, VCL, RAC1, MBL2, MT1B, SPTLC1, PARD3, DIAPH1, HTN3, DAZL, NTF3, OR2C3, TMPRSS11A, GAB1, WASF3, KRTAP5-2, C10orf120, SLC34A1, PFN1, KCNK18, IAPP, DMRT1, ATP6V1E1, KRT73, MARK2, BRAF, SVIL, TFAP4, DLC1, KRAS, POU5F2, PRKCZ, PRLH, TMEM207, ROCK1, IL12B, ENTHD1, PRMT5, AGAP2, TKTL2, TPD52L3, SPRR4, SPC25, STRIP1, SCN10A, ARF1, OR2J2, MAS1, OR6A2, PPP1R12A, OR2T10, OR2T2, CST9L, SGCB, IFNB1, DRGX, OR52B2, SPACA1, RHOA, CTNNA1, PRKRA, TBR1, CFLAR, OR51T1, MAP3K2, TBC1D21, AFG3L2, CLRN1, IL38, OR5P3, LRIT2, TSSK1B, LYN, IL31, IFNA14, GOSR2, FGD6, OTX2, ITGA6, LYZL6, PRSS38, TGM6, DEF6, OR7G2, HTR2A, OR2T4, MMP20, TSPYL6, RHOF, NOTO, TCF7, GPR148, NOX3, RETNLB, IFNA2, CSN2, SLITRK1, MC5R, CSNK2A1, DEXI, SQLE, PRDM14, SMC6, RBMXL2, ITGA1, SNAI2, ADAM18, VN1R4, FMNL3, NEUROG1, SLC7A13, MCM6, NEUROD2, ATP6V1G3, RAPGEF1, POLR1C, GABRA6, FERMT1, WARS1, IFNA8, DNAH7, FGF6, SEC14L3, ADAM20, KRT78, MAPK1, KRT77, SLC6A7, IFNK, TNR, TREML4, TPH2, GSX1, WFDC9, ECT2, RNASE8, CALR, CRNN, HDGFL1, COBL, ITGA7, OLIG2, FGF5, POLE, LIM2, INSRR, TAS2R40, F13B, UROC1, DDX4, TBX10, CABP5, ATOH1, PRAMEF1, PPP2R1A, TAS2R8, TSBP1, TRNAU1AP, RTP2, SAMD7, CCL1, RBM46, ARHGEF28, ANTXRL, DST, TAAR5, OR10H3, POLD3, MMP26, DUXA, HAO1, RPTN, TAS2R13, FECH, OTOR, LALBA, KDSR, TCF7L1, CDC45, GCM2, TMEM174, GBF1, OR1E1, CLCA1, UMOD, FIGLA, CDCP2, KRTAP10-8, OR1N2, FOXB1, KEAP1, CACNG2, ZNF679, FMN1, DEFB127, MS4A5, BORA, KRTAP3-2, PRSS55, PRKCE, ARHGAP5, BPIFC, SLC13A1, BRDT, KRTAP26-1, OR52A1, ZNF648, ZNF804B, EEF1E1, EIF3J, GJA10, INSL5, H2BC1, CNBD1, GRM4, OR9Q2, FLII, SRP9, NANOS2, OR2C1, EXOC2, OR10Z1, NOP56, TSPAN16, MED4, KRT75, MYL2, OR52L1, VN1R2, OR5T2, GFRAL, OR5T1, ASB17, SLC22A25, GALR3, TAPT1, PANX3, KRTAP13-1, OR52A5, SEMG2, WLS, PYROXD1, GLRA1, PABPC1, RPS8, SLC3A2, SEPHS2, POTED, GPR139, OR2L3, PI4KB, RFPL3, POTEH, TUT1, RNASE9, DBR1, CSNK2B, OR8A1, TRIO, UTS2R, SDR9C7, PPP1CC, PARVA, MRPS18A, DEFB129, GRM5, OR1G1, OR5AU1, OR5W2, TEX44, ATP4B, PARD6B, OR2W1, MAP3K7, DOCK10, TMEM9B, IL22, CSN3, NOP14, RAB5A, TUBB4B, WFDC11, LCT, OR56A1, RTP1, TEX101, TUBB, JMY, TRMT6, MORC1, PARVB, OR4C3, PTF1A, PPP2R2A, EXOSC1, USP29, NISCH, CLEC6A, TCP1, EVL, NLRP4, CDK6, CACNG5, CTNNA2, GPR45, AQP8, TAS2R16, PRG3, ORC5, CRX, TRIML1, ADAM2, PLA2G2F, OR52K2, RNF113B, SPAG16, CETN1, KRTAP17-1, CCKAR, TAS2R42, IFNW1, OR10A2, CACNG3, FOXN1, PMPCA, KCNK16, WDR77, CYP11B2, TAF13, SPINK14, KRT84, ABI2, LLGL2, OR2T27, PES1, ITGAV, PGLYRP2, RPS21, KRTAP13-3, KRTAP4-11, WDR70, OR56B1, OR1E2, DCAF4L2, ELOA2, IFNA10, TAAR8, NDST4, SERPINA9, FGF3, OR52E8, HRG, PDPK1, HOXB1, KRT71, ACCSL, LAMC2, POU4F3, NLRP8, KRTAP15-1, CRYGB, DPRX, ACTR3, SERPINA12, RDX, CER1, LORICRIN, SUN5, BRCA1, ITGA2B, MS4A10, NLRP5, SIGLECL1, DEFB118, TXNDC8, EP300, ZP2, KRTAP10-10, KRTAP13-2, PLA2G2E, DSPP, SLC32A1, ARHGAP32, SSH2, KCNA10, OR5M10, OR5P2, PTPMT1, ACTR2, SLC2A7, KRT40, CYFIP2, SLCO6A1, OR6S1, BCCIP, TAAR2, ARPC4, MAS1L, OR14K1, BSND, FCRL4, PRKCI, THOC5, KRTAP10-1, NLRP9, C10orf53, OR52M1, SEPTIN14, UBTF, TERB2, GNAS, ILK, C17orf78, SLC6A5, BPIFB6, PPP2R2D, ZFYVE21, ITGB5, ZP4, OR13D1, GPR52, CELA3B, SNRPD3, DOCK5, CABS1, KRTAP4-2, TCHHL1, OR5T3, ASH1L, FMNL1, KRT28, RD3, CST8, TAS2R1, BIRC6, FNDC9, VSX2, HTR3D, KRT82, GRM6, PPP1R15B, KRT76, QRFPR, OR7C2, CENPM, SLC22A9, CBL, SCGB1D1, IRGC, NDEL1, OPN5, VPREB1, VPS53, ITGB1, KIF2C, IL21, SLC22A13, NCR2, DNAH2, DOCK1, ITGA4, GCG, CLEC2A, DCPS, KRT35, ZG16, GPR32, APOA4, OR10J1, PIP5K1A, SPEM1, RXFP2, OR4C11, PAX4, DSP, FGF4, IFNA6, KIF2B, TAS2R46, GPRC6A, HEATR1, DRD3, ACTL7B, FFAR1, MARK3, IL25, FOXR1, C1orf146, H4C7, ARHGEF7, TMEM225, RHO, PAK2, TMED10, OR52B6, TSSK2, ACTB, OR5C1, CD14, PTK2, SPATA16, SPATA21, TRIM42, EXOC3, KRTAP9-3, ARHGAP29, DSG4, ACTL7A, MET, C20orf173, MRPS10, VRTN, ITGA2, PPP3R2, TLN1, PKD1, GSC2, SLC10A2, CFHR5, HTR2C, TM9SF1, PPP1CB, KRT38, ARHGEF12, CYP11B1, PGLYRP3, PSMB7, GSX2, PBOV1, GBP7, PRAMEF2, SOHLH1, DMRTC2, CCDC172, CFL2, HTR3C, AICDA, RAX2, DNM2, CNTNAP5, SULT6B1, NARS1, KANSL2, ACTG1, CDC40, IZUMO2, LTBP2, SFSWAP, RICTOR, NKX2-1, CENPP, OR10H2, GEMIN4, RBP3, ITGB2, EFCAB3, OR5M1, TAS1R2, GRB2, SLC25A31, SUPV3L1, FOXE3, TJP1, OR10A5, DEFA6, PROP1, UBE2I, GK2, CST9, NEUROD4, ITGA9, TJAP1, ITGA10, RPL27A, H1-8, HRH3, GPR152, NMS, GSTA5, NEUROD6, PSKH2, H2AC1, INSM2, MSMO1, PCARE, TAS2R43, RFPL4B, NONO, SSTR4, CABP2, SRC, RNF17, PRSS37, RCL1, SLC25A2, PI4K2A, SHCBP1L, AIPL1, PNLIP, IFNA4, IL26, TAS2R50, TOMM22, SLC6A18, ERBB2, RPS4X, COP1, PAX1, EIF4A1, PGD, DEFB126, TBXT, GPX5, GML, OR6V1, OR1A2, CIB2, IL17A, SCRT2, BMP10, PTPN1, KRT36, HTR3E, RACK1, FZD5, RTN2, GLT6D1, APOF, FSCB, MRPL17, ZFC3H1, UBQLN3, RNF5, IFIT1B, ARPC2, RNASE11, KLK9, SIX6, TSHB, RESP18, PDILT, IFNA16, OR51F2, ANAPC10, CYP2A13, S100A7A, FLG2, SERPINB12, SPPL2C, FUT5, ITGB6, GRB7, PDE6H, OR2D3, CSHL1, LGALS14, BPIFA3, KRT37, SLC18A3, ALG13, SOX14, DEFA5, MFRP, MEPE, SPACA7, HNRNPH1, OR7A17, OR5I1, OC90, OR2G3, ITGB1BP1, CHAT, ITGA3, CEBPZ, CDK4, KRT74, MRGPRX4, CTNNB1, ITGB3, PGK2, ARCN1, FMN2, SLC22A6, KRTAP11-1, PDCL, ITGB4, HTR1A, MTNR1B, KRT2, AFM, KIR2DL1, PIWIL3, CCT8L2, GPR31, SPO11
Column: 41586_2026_10843_MOESM20_ESM.xlsx-EDFig9c-_minipool_vs_genomewide-Gene

Paper: PMC13581591 (part 2 of 2)
